Paper: PMC11040405
Source: Rummagene, which extracts columns of genes from supplementary tables. Genes are given as human symbols even where the study used another organism, and not in the table's order.

Column: jamanetwopen-e247974-s001.pdf-1-LMOD1
Genes (20): THADA LMOD1 ZEB2 ADCY3 PRKCE GCKR TMEM18 SDCCAG8 GGCX APOB GALNT2 AGT COBLL1 KCNK3 TDRD15 PROX1 EFEMP1 MIA3 XK ACVR1C

Column: jamanetwopen-e247974-s001.pdf-2-WDR12
Genes (30): PPARG ITIH4 FN1 SPTSSB MRAS XK RGS12 TNS1 NME9 STAG1 CTBP1 TMEM207 FNDC3B STK25 SIAH2 ADCY5 FGD5 UBE2E2 ULK4 CACNA1D H1-8 TKT PSMD6 TSC22D2 MAP4 NEU2 UMPS ETV5 CADM2 IGF2BP2

Column: jamanetwopen-e247974-s001.pdf-3-HGFAC
Genes (21): JMY POC5 FHDC1 HMGCR WFS1 UNC5C GUCY1A1 FGA ZNF827 PALLD MAP3K1 RASGEF1B NMU ARHGAP24 ENPEP AFF1 XK DOK7 EDNRA SHROOM3 NOA1

Column: jamanetwopen-e247974-s001.pdf-4-RP11-231G15_1
Genes (28): PHACTR1 TSBP1 RREB1 CCHCR1 HFE SLC22A7 ZNF318 SH3TC2 VEGFA ARHGAP26 HLA-B PRDM6 SLC22A4 TIMD4 ANKS1A MGAT1 CEP120 NUDT3 ASCC3 KCNK16 TNXB SSR1 TBC1D22B ZFAND3 FGFR4 POU5F1 ZFP57 PSG1

Column: jamanetwopen-e247974-s001.pdf-5--
Genes (22): KLF14 HBS1L TMEM106B PLEKHG1 CFTR FSCN3 DAGLB SNX13 LPA MLXIPL CDK6 TBL2 XK SLC22A3 EEPD1 CCM2 MAD1L1 HDAC9 YKT6 ZC3HC1 BCAP29 CD36

Column: jamanetwopen-e247974-s001.pdf-6-KLF14
Genes (21): SLC30A8 LPL TLE1 ZFPM2 UBXN2B PAX5 DAB2IP NAT2 TRPS1 PARP12 PTPRD ATP6V1B2 BMP1 NTRK2 NKX6-3 NDUFAF6 ABCA1 KLF9 LINGO2 PLEC CYP7A1

Column: jamanetwopen-e247974-s001.pdf-7-ABO
Genes (27): BORCS7 AKR1C4 ADRB1 SWAP70 SOX6 SFXN2 LIPA TRIM5 KCNQ1 REEP3 HTRA1 MCU CYP26A1 ABO ZMIZ1 SH3PXD2A KCNJ11 TCF7L2 GPSM1 JCAD BDNF BMAL1 PLCE1 STK33 GRK5 SRGN GPAM

Column: jamanetwopen-e247974-s001.pdf-8-RP11-472I20_4
Genes (25): SINHCAF MADD DCPS PCNX3 CNPY2 LRRC10B ARCN1 BUD13 EIF4B ARAP1 ARHGAP42 MTNR1B APOA1 FAIM2 APOA5 RAPSN PDE3A C1S PHC1 CD163 FADS1 SERPINH1 MMP12 ZPR1 ATP2B1

Column: jamanetwopen-e247974-s001.pdf-9-NDUFA12
Genes (25): MTIF3 NRXN3 COL4A2 LRCH1 HECTD4 FLT1 ACACB TMED10 MMAB BRCA2 ARID4A ALDH2 N4BP2L2 HNF1A SLC17A8 OASL NDUFA12 SCARB1 SBNO1 NID2 XK HHIPL1 SGCG ABCB9 HS6ST3

Column: jamanetwopen-e247974-s001.pdf-10-C15orf52
Genes (26): CETP ZFAND6 PKD1L3 ADAMTSL3 CFDP1 RCCD1 SLC12A4 AP3S2 CSK FURIN MAP2K5 DHX38 ADCY9 GP2 MORF4L1 SH2B1 CTRB1 SMAD3 HMG20A RBPMS2 LIPC FTO ZFHX3 XK HPR MAN2A2

Column: jamanetwopen-e247974-s001.pdf-11-AC009159_1
Genes (22): SLC16A11 ABCA6 SMG6 XK PLCD3 HOXB5 LIPG GOSR2 FBXL20 CORO6 SRR CDH13 RPTOR HOXB6 CMIP UBE2Z BCAS3 TBX2 ABCA8 PGS1 PLCG2 DHX58

Column: jamanetwopen-e247974-s001.pdf-12-NA
Genes (26): TM6SF2 KCTD15 GNAS TOMM40 APOE PROCR GIPR SPC24 LDLR UQCC1 RIN2 PLCG1 DOCK6 ZNF335 FPR3 APOC1 SMARCA4 TGFB1 HNF4A SUGP1 ZC3H4 BACH1 ZNF507 FCHO1 UBE2L3 SCUBE1

Column: jamanetwopen-e247974-s001.pdf-13-Unnamed_0
Genes (25): SEC16B MTHFR TBX15 EVI5 CASZ1 MORN1 IL6R NOTCH2 KCNN3 WNT2B ZZZ3 TDRKH CAPZA1 DNM3 MACF1 PCSK9 FAF1 SF3A3 MACO1 PLPP3 CELSR2 PMF1-BGLAP FPGT-TNNI3K ATP1B1 DOCK7

Column: jamanetwopen-e247974-s001.pdf-14-LMOD1
Genes (19): APOB TDRD15 KCNK3 AGT ADCY3 SDCCAG8 ZEB2 LMOD1 MIA3 GGCX THADA PRKCE GCKR ACVR1C GALNT2 XK TMEM18 PROX1 EFEMP1

Column: jamanetwopen-e247974-s001.pdf-15-COBLL1
Genes (32): TSC22D2 NME9 ETV5 SPTSSB FGD5 TMEM207 UMPS ADCY5 STK25 STAG1 PPARG TNS1 PSMD6 WDR12 ITIH4 H1-8 HGFAC DOK7 IGF2BP2 CTBP1 FNDC3B XK NEU2 CADM2 CACNA1D RGS12 SIAH2 MRAS ULK4 TKT UBE2E2 FN1

Column: jamanetwopen-e247974-s001.pdf-16-WFS1
Genes (17): SHROOM3 XK EDNRA AFF1 FGA JMY NOA1 PALLD RASGEF1B ARHGAP24 POC5 GUCY1A1 HMGCR ENPEP NMU FHDC1 UNC5C

Column: jamanetwopen-e247974-s001.pdf-17-PRDM6
Genes (29): POU5F1 FGFR4 HLA-B MGAT1 FOXC1 VEGFA HFE ASCC3 ZFP57 LMNB1 SH3TC2 CCHCR1 TNXB SLC22A7 CEP120 NUDT3 TRMT11 TSBP1 RREB1 TBC1D22B PSG1 KCNK16 PHACTR1 ZFAND3 ARHGAP26 SSR1 ANKS1A SLC22A4 TIMD4

Column: jamanetwopen-e247974-s001.pdf-18-
Genes (22): BCAP29 EEPD1 NAT2 YKT6 XK CDK6 FSCN3 SLC22A3 PLEKHG1 LPA HDAC9 CFTR DAGLB ZC3HC1 SNX13 HBS1L TMEM106B PARP12 KLF14 MAD1L1 CAV1 MLXIPL

Column: jamanetwopen-e247974-s001.pdf-19-NAT2
Genes (20): AOPEP LPL ABO NDUFAF6 ABCA1 UBXN2B ZFPM2 NKX6-3 DAB2IP NTRK2 BMP1 PLEC KLF9 TRPS1 PAX5 LINGO2 PTPRD TLE1 SLC30A8 CYP7A1

Column: jamanetwopen-e247974-s001.pdf-20-GPSM1
Genes (28): KCNJ11 SYNPO2L SWAP70 GRK5 JCAD SRGN BDNF GPAM KCNQ1 REEP3 ZMIZ1 SFXN2 CYP26A1 STK33 BORCS7 SOX6 BMAL1 TRIM5 NEURL1 MCU ADRB1 TCF7L2 LIPA PLCE1 AKR1C4 SH3PXD2A HTRA1 TSPAN14

Column: jamanetwopen-e247974-s001.pdf-21-RP11-472I20_4
Genes (25): DCPS SINHCAF EIF4B ARCN1 CNPY2 ARAP1 PCNX3 APOA1 FADS1 CD163 MADD PDE3A BUD13 C1S MMP12 MTNR1B ADAMTS8 LRRC10B ARHGAP42 APOA5 FAIM2 SERPINH1 PHC1 ZPR1 RAPSN

Column: jamanetwopen-e247974-s001.pdf-22-ATP2B1
Genes (28): BRCA2 SBNO1 ALDH2 ARID4A COL4A2 LRCH1 ABCB9 TBX5 SYNE2 ACACB HNF1A OASL KSR2 NID2 SLC17A8 NRXN3 NDUFA12 HECTD4 N4BP2L2 XK HS6ST3 ATP2B1 MMAB SCARB1 SGCG CUX2 MTIF3 FLT1

Column: jamanetwopen-e247974-s001.pdf-23-HHIPL1
Genes (24): SH2B1 ALDH1A2 CCDC9B RBPMS2 CSK HMG20A ADAMTS7 SLC12A4 ADCY9 MAN2A2 LIPC ZFAND6 XK AP3S2 CETP GP2 MAP2K5 FTO RCCD1 MORF4L1 ADAMTSL3 SMAD3 HCN4 FURIN

Column: jamanetwopen-e247974-s001.pdf-24-PKD1L3
Genes (29): PKD1L3 CFDP1 PGS1 GOSR2 UBE2Z STARD3 LIPG BCAS3 HPR FBXL20 ABCA6 PLCD3 CORO6 NPC1 HOXB6 CDH13 XK HOXB5 RPTOR SLC16A11 ABCA8 DHX58 CTRB1 SRR PLCG2 ZFHX3 TBX2 CMIP SMG6

Column: jamanetwopen-e247974-s001.pdf-25-LIPG
Genes (22): APOE HNF4A TM6SF2 SUGP1 PROCR ZNF335 XK FCHO1 RIN2 GIPR LDLR DOCK6 UQCC1 FPR3 SMARCA4 APOC1 KCTD15 ZC3H4 ZNF507 PLCG1 SPC24 TGFB1

Column: jamanetwopen-e247974-s001.pdf-26-ZNF335
Genes (6): SREBF2 UBE2L3 SCUBE1 PPARA GNAS PNPLA3
